Paper: PMC6817668 (part 2 of 3)
Source: Rummagene, which extracts columns of genes from supplementary tables. Genes are given as human symbols even where the study used another organism, and not in the table's order.

Column: mmc2.xlsx-Table_S8-Progenitor_used_for_GO_analysis
Caption: incorporated all stages of RC development to active filtering nephrons (Figures 2A and S1, **Table S1**)  Tables S1–S15
Genes (378): ABCA5 ABTB3 ACAP3 ADCY2 ADGRA2 ADGRG2 ADPRHL1 AFF3 AGAP3 AKAP8L ALK AMPH ANKRD11 ANKRD36 ANKRD36B ANKRD36C ANKRD6 ANKS1B ANO2 APBA2 APOLD1 ARFGEF1 ARGLU1 ARHGAP33 ARIH1 ATN1 ATRX AUTS2 B4GALNT3 B4GALNT4 BAHCC1 BAZ1B BAZ2B BCL2 BDP1 BMERB1 BMPER BMPR2 BOC C1QTNF7 C20orf96 C3orf52 CABLES1 CACHD1 CACNB3 CACNG4 CALN1 CAMK1D CCDC136 CCDC14 CCDC3 CCDC88A CCNL2 CDC14B CDH11 CDH24 CDH7 CDK10 CDK11B CECR2 CENPF CENPK CEP112 CHD1 CHD7 CHN1 CHST1 CKAP2 CNIH3 CNTFR CNTLN CNTN5 CNTNAP2 CNTRL COL25A1 COL2A1 COL6A1 COL6A2 COL6A3 COL7A1 COL9A2 CORO6 CPLANE1 CPNE7 CRACD CSNK1E CTNNB1 CUX1 DAPL1 DCC DCHS2 DEK DENND5B DIP2C DLC1 DLG1 DLGAP1 DNAH14 DNAJC1 DOCK3 DOCK9 DPP10 DPP6 DRC8 DTL EBF4 ECEL1 EGFLAM EHMT1 ELAVL4 ENOX1 ETV1 EVL EYA1 FAM78B FANCA FAT3 FBLN1 FBLN7 FBXL7 FGFR2 FKBP10 FLNB GABBR1 GABBR2 GDI1 GFPT2 GFRA1 GJC1 GLCCI1 GLI2 GNB1 GOLGA6L10 GOLGA6L9 GOLGA8A GOLM1 GPC1 GREB1L GRIK4 GRM7 GTF2IRD1 HDAC9 HEXD HIP1 HMCN1 HMGB2 HNRNPR HNRNPU HOXA3 HOXC4 HOXD10 HOXD11 HOXD9 HP1BP3 HUNK IGDCC3 IGSF9B ILF3 INPP4A INPP5A INPP5F ITGA8 ITPR1 ITSN1 JMJD1C KANK1 KAT6B KCNB2 KCNG3 KCNH8 KHDRBS1 KIF26B KLF12 LAMA4 LBH LDLRAD4 LMOD1 LPAR2 LRFN5 LRRC7 LSAMP LTBP1 LTBP4 LUC7L3 LYPD1 LZTR1 MAML3 MAP1B MAP2 MAP4K4 MAPT MAST2 MBNL3 MBOAT2 MDK MEIS1 MEIS2 MEIS3 MEOX1 MIPOL1 MLF1 MLLT6 MMP23B MPHOSPH9 MPP3 MPPED1 MSI1 MSI2 MYO10 MYO15A NASP NBAS NCAM1 NDST3 NINL NKAIN1 NKAIN3 NKTR NLGN4Y NNAT NOP56 NPTX2 NR2F1 NR2F2 NREP NRXN1 NSD2 NSUN6 NTRK2 NUCLEOLIN NYNRIN OSBPL6 PAK3 PALD1 PBX3 PCBP4 PCDH15 PCED1A PCNT PDGFC PDZD7 PHF19 PITPNA PLCB1 PLCG1 PLEKHG1 PLEKHG4B POLE PPM1E PPP1R10 PRKCB PRKCG PRRC2B PRTG PRXL2A PSIP1 PTK7 PTMS PTPN14 PTPRM PTPRS PXDN RAB11FIP3 RADIL RAI1 RBMS3 RBMX REC8 REEP2 REV3L RFTN2 RGS12 RGS7 RHPN1 RNF130 RNF175 RNF19A RNF217 RNF38 ROBO2 ROCK2 ROR2 RPS6KA5 RTF1 SACS SCG5 SCMH1 SCUBE1 SEC14L6 SEPTIN6 SFPQ SH3PXD2A SH3RF3 SHC2 SHC4 SHISA8 SIL1 SIX5 SLC15A1 SLC25A21 SLC27A1 SLC4A7 SLF1 SLIT1 SLIT3 SMC4 SMOC2 SNTG2 SOBP SORCS2 SRGAP3 SRRT SSBP3 ST6GAL1 ST6GALNAC5 ST8SIA2 STARD9 STAT3 STAT4 STOX1 STOX2 STXBP5 SVIL SYNE2 SYT1 TANC1 TBC1D32 TBC1D8 TBCD TBL1X TBL1XR1 TCF7L1 TCF7L2 TEX15 THSD4 TIAM1 TIMELESS TIMP2 TMEM100 TMEM132A TMEM132D TMEM44 TMTC2 TNFAIP2 TNFRSF19 TNFRSF25 TPM4 TRABD2B TRDN TRIO TRPM5 TSHZ2 TTC28 TTLL7 TUBA1A TUT4 UNC5B UNC5C UNCX UPP2 UST UTY WASF3 WNK1 WSB1 YPEL1 ZBTB46 ZC3H13 ZC4H2 ZCCHC14 ZEB1 ZMAT4 ZMIZ1 ZNF385C ZNF423 ZNF516 ZNF521 ZNF91

Column: mmc2.xlsx-Table_S9-Unnamed_1
Caption: incorporated all stages of RC development to active filtering nephrons (Figures 2A and S1, **Table S1**)  Tables S1–S15
Genes (169): ADAM12 ADARB2 APIP APLF ARHGAP28 ARHGEF12 ARHGEF3 ARNT2 ATP6V0D2 ATXN7 BIN1 BMERB1 BPNT2 BTBD10 C12orf60 C7orf57 CADM2 CASP7 CAST CBLB CDH12 CFAP57 CHD6 CLIC5 CLRN3 CLTCL1 CMC2 CNTNAP4 COL22A1 COL4A1 COL4A3 COPG2 CPQ CSGALNACT1 CSMD1 CSMD2 DACH1 DDX17 DENND3 DLG2 EMC2 EML2 EML5 ERCC8 ERI3 EXT2 FAM110B FMN1 GABBR2 GNG7 GPC6 GRID2 GRIN2A GSG1L GTF3C4 HNRNPF HSP90AA1 HSP90B1 IPPK IQCJ-SCHIP1 IQCK ISM1 KANK1 KAT2B KCTD11 KLHL3 LEPR LINGO2 LMX1B LPCAT2 LRFN2 LRRC4C LRRTM4 LUZP2 MAGI2 MEGF9 MME MMP16 MTARC1 MTX2 MYH9 NEBL NECAB2 NKAIN3 NLK NOL4 NPAS3 NPHS1 NPHS2 NRP1 NTNG1 NUP210L OLFM2 OPCML OXNAD1 OXTR PACRG PACSIN2 PALS1 PAMR1 PARD3B PHF3 PKP4 PLA2G4F PLA2R1 PLCE1 PLXNA4 PNPT1 PODXL PPFIBP2 PPM1H PRAMEF26 PRKCG PRKN PRR16 PTH1R PTPRE PTPRJ PTPRM PTPRN2 PTPRO PTPRQ RASSF8 RBFOX1 RBMS1 RBPMS RCL1 ROBO2 SBK1 SCAMP1 SERAC1 SESTD1 SETX SF3B3 SGIP1 SHROOM4 SLC9A1 SMAD5 SNU13 SORCS2 SPATA22 SPEG SPOCK1 SRGAP1 ST3GAL3 ST3GAL6 ST6GALNAC3 TAOK1 TCTN2 TENM2 TGFBR3 THSD7A TIMM23B TJP1 TLN2 TSPAN11 TTC12 UBE2R2 UMODL1 UNC5D USP54 VEGFA WDR86 WSCD1 XKR4 XYLT1 ZFYVE28 ZNF41 ZSWIM5

Column: mmc2.xlsx-Table_S9-Unnamed_6
Caption: incorporated all stages of RC development to active filtering nephrons (Figures 2A and S1, **Table S1**)  Tables S1–S15
Genes (50): ADAMTS9 ARHGAP28 ARHGEF12 ARHGEF3 CBLB CLIC5 COL4A3 CPXM1 DACH1 DACH2 DDX17 DLG2 ENPEP FRMD1 FRMD3 GPC6 GPHN KANK1 KIRREL1 LINGO2 LMX1B MAGI2 MYH9 NEBL NLK NPAS3 NPHS1 NPHS2 NTNG1 PALS1 PARD3B PLA2R1 PLCE1 PODXL PRKG1 PTH1R PTPRO PTPRQ RIPOR1 ROBO2 SEMA3B SGIP1 SRGAP1 ST3GAL6 ST6GALNAC3 TGFBR3 THSD7A TJP1 VEGFA XKR4

Column: mmc2.xlsx-Table_S9-Unnamed_25
Caption: incorporated all stages of RC development to active filtering nephrons (Figures 2A and S1, **Table S1**)  Tables S1–S15
Genes (81): ADARB2 ADGRA1 APIP ARNT2 ATP6V0D2 BPNT2 BTBD10 C12orf60 C7orf57 CACHD1 CADM2 CCDC33 CDH12 CDH13 CFAP57 CILK1 CLPTM1L CLRN3 CLTCL1 CMC2 CNTNAP4 COL22A1 COL9A3 CPQ CSMD2 DENND3 DHFR2 DMP1 ELL2 EML2 EYS FAAH2 FAM110B FAM151B FMN1 GABBR2 GRID2 GRIN2A GSG1L GTF3C4 IPPK KCNS3 KCTD11 KLHL3 LEPR LPCAT2 LRRC4C LUZP2 MACROD2 MAGEA8 MTARC1 MTX2 MUC12 OPCML PACRG PAMR1 PHF3 PNPT1 PPM1H PPM1N PRR16 PTPRM RCAN2 RHOJ SERAC1 SF3B3 SHROOM4 SMAD5 SNU13 SPATA22 SPATA31D3 SPATA31D4 SPEG TAOK1 TLN2 TSPAN11 UBE2R2 USP54 VAMP4 WSCD1 ZNF41

Column: mmc2.xlsx-Table_S10-Unnamed_1
Caption: incorporated all stages of RC development to active filtering nephrons (Figures 2A and S1, **Table S1**)  Tables S1–S15
Genes (343): ACER3 ACMSD ACSM2A ACSM2B ACTG1 ACTN1 ACTN4 ADAMTS12 ADAMTS15 ADAMTS19 ADGRB3 AFDN AGXT2 AHI1 AIG1 ALDH1A2 AMN ANK2 ANK3 ANO3 ANXA4 APELA ARGLU1 ARHGAP29 ARHGAP6 ARMC3 ASAP2 ASPA ATF3 ATRX BCAS3 BCAT1 BCL2 BCL6 BLNK BNC2 C1QTNF7 C4orf36 CACNA2D3 CASR CCN1 CCN2 CCNL1 CCSER1 CDH2 CDH20 CDH4 CDH6 CDH9 CDHR2 CDHR3 CEP112 CFAP43 CFAP54 CHRNA4 CHST11 CHTF18 CIRSR CLDN10 CLDN4 CLEC18A CLEC18B CLEC18C CLYBL CMC1 CNKSR3 COBL COL26A1 COL4A1 COTL1 CREB5 CSMD1 CUBN CYP27A1 CYS1 DACH1 DACH2 DCC DDX5 DLG2 DNM1 DOCK8 DOK6 DPP4 DPYS DRAM1 DSCAML1 DUSP1 EMID1 EML6 ENPEP EPHA6 EPHA7 EPOR EPS8L2 ERBB4 ERC1 ERRFI1 ESRRG EZR FAR2 FARP1 FAT1 FGF13 FGFR3 FHOD3 FMO1 FOSB FREM1 FRMD3 FUT9 GALNT13 GALNT14 GALNT18 GAREM1 GATA3 GFRA2 GK GLIS1 GLYAT GLYATL1 GLYATL2 GOT1 GPAT3 GPC3 GPC5 GPC6 GPHN GRHL2 GRIK2 GRIN2A GULP1 HDAC4 HELZ HES4 HGD HIVEP3 HNF1A HNF1B HNF4A HNF4G HOXD3 HPGD HS6ST3 HSPA1A HSPB1 HSPD1 HTR2C IDI1 IGFBP7 ILF3 INPP4B IQCJ-SCHIP1 IQCN ISM1 IVNS1ABP JAG1 KALRN KCNIP4 KCNJ1 KCNJ15 KCNMA1 KCNT2 KCTD8 KHDRBS2 KIF12 KIF21A KIF26B KLF6 KLHL1 KLHL29 L3MBTL4 LARGE1 LDLR LFNG LIMCH1 LRP2 LRRC4C LRRK2 MACC1 MACROD2 MAFK MAGI2 MAML2 MAOB MAP3K1 MAP3K13 MAP3K14 MAST4 MDGA2 MECOM MEGF11 MET MME MOXD1 MTSS1 MUC6 MUSK MYH10 MYO1E MYO3B MYO6 MYO7B MYO9B NAALADL2 NALF1 NCALD NCKAP5 NEGR1 NFKBIA NHERF4 NHS NOX4 NPAS3 NPHS1 NPHS2 NPNT NR3C1 NR3C2 NR4A3 OCA2 OPCML OSBPL10 OTOA OTUD7B OXR1 PABPC1L PACRG PAPLN PAPSS2 PCDH7 PCF11 PCSK5 PDE4B PDE8A PHACTR2 PHYHIPL PLA2R1 PLCB1 PLD1 PLEKHA5 PLEKHA7 PLXDC2 PPARG PPP3CA PRDM16 PRICKLE2 PRKAA2 PRKCA PRKCE PRLR PTGER3 PTH2R PTPRO RAB11FIP3 RAB3GAP2 RALYL RASGEF1B RBFOX3 RBM20 RBPMS RCAN2 RET RGS3 RHEX RHOBTB1 RIDA RUFY3 SAMD4A SATB2 SCUBE3 SDK1 SEMA6A SFXN2 SHISA9 SIM1 SLC12A1 SLC12A2 SLC13A1 SLC14A2 SLC16A10 SLC16A4 SLC17A1 SLC1A1 SLC20A1 SLC22A3 SLC27A2 SLC30A8 SLC34A1 SLC3A1 SLC44A5 SLC5A12 SLC5A8 SLC8A1 SLIT2 SLIT3 SLTM SNTB2 SNTG1 SORCS1 SOX6 SPATA22 SPATS2L SPEF2 SREBF2 STAT6 SUGCT SYN2 SYNDIG1 TBC1D9 TCF4 TENM1 TFEC THRB TIAM1 TMEM108 TMEM132D TMEM200C TNS3 TRABD2B TRPM3 TSPAN12 TSPAN18 TST UGT2B7 UNC13C USH1C USP9Y UTRN VCAN VCL VIL1 VPS13B WFDC2 WIPF1 WT1 WWC1 XYLB ZBTB20 ZBTB38 ZEB2 ZNF385B ZNF385D

Column: mmc2.xlsx-Table_S10-Unnamed_6
Caption: incorporated all stages of RC development to active filtering nephrons (Figures 2A and S1, **Table S1**)  Tables S1–S15
Genes (86): ACSM2A ACSM2B ADAMTS12 ADGRB3 AIG1 AMN ANO3 ARMC3 ASPA BCAS3 BCL2 BHMT BNC2 CCDC148 CCSER1 CDH6 CDHR3 CHRNA4 CLDN10 CUBN DOCK8 DPYS ENPEP EPHA7 EPS8L2 FARP1 FGF13 FGFR3 FMO1 FTCD FUT9 GK GLYAT GLYATL1 GPC3 GPC6 GPHN HAO2 HNF1A HNF4A HNF4G HS6ST3 IGFBP7 KHDRBS2 LRFN5 LRP2 LRRC4C MAGI2 MAML2 MAST4 MBD5 MME MYO7B NCKAP5 NHERF4 NOX4 NPAS3 PACRG PHYHIPL PLD1 PLEKHA5 PLXDC2 PRKAA2 PRLR PTH2R RALYL RBPMS SLC13A1 SLC17A1 SLC1A1 SLC27A2 SLC34A1 SLC3A1 SLC5A12 SLC5A8 SLIT3 SPATS2L SPEF2 TFEC TRPM3 UGT2B7 USH1C VCAN ZBTB20 ZEB2 ZNF385B

Column: mmc2.xlsx-Table_S11-Unnamed_1
Caption: incorporated all stages of RC development to active filtering nephrons (Figures 2A and S1, **Table S1**)  Tables S1–S15
Genes (341): ACTB ACTG1 ACTN4 ADAMTS19 ADAMTS9 AFF3 AMDHD2 ANK3 ANKRD11 ANKS1A ANXA4 APBB2 ARGLU1 ARHGAP24 ARHGAP6 ASNS ASPM ATF3 ATL2 ATP6V0A4 ATP8B2 ATRX B4GALNT4 BCKDHB BCL6 BDP1 BICDL1 BMAL2 BMERB1 BRD4 BRD8 BRIP1 BTG3 C6orf62 CA12 CACNB4 CAMK4 CASR CCDC186 CCN1 CCN2 CCND2 CCNL1 CCNL2 CCSER1 CCT5 CD96 CDH12 CDH16 CDH4 CENPE CENPF CEP112 CFL1 CHAF1A CHD3 CHTF18 CLCN5 CLDN4 CMC1 CMC2 CMTM7 CNKSR3 CNN3 CNTLN CNTN6 COBLL1 COL26A1 COTL1 CPEB3 CRY1 CSMD1 CSMD2 CSRP1 CTDSPL CUL9 DDX39A DDX3Y DDX5 DEK DEPTOR DIAPH3 DNAAF9 DNAJB14 DNER DOK6 DPM1 EEF1D EFNA5 EGR1 EIF3A ELF2 ENC1 ENOX1 EPB41L1 ERBB4 ESRRB ESRRG EZR FAM53C FANCA FGF13 FGFR3 FHIP1A FHOD3 FLNA FMN1 FOS FOSB FOSL2 FSHR FUBP1 FUS GATA3 GCGR GFRA1 GLCCI1 GLIS3 GOLGA8A GPC5 GPRC5A GRIK2 H1-10 HCFC2 HDAC4 HELLS HES1 HIBADH HNRNPH1 HNRNPU HOMER1 HP1BP3 HPGD HPN HS6ST2 HSP90AA1 HSP90AB1 HSP90B1 HSPA5 HSPD1 HSPH1 ID4 IDI1 IFRD1 IGFBP7 ILF3 IMMP2L IQCN IVNS1ABP JUN JUND KALRN KCNIP4 KCNJ1 KCNJ15 KCNJ16 KCP KCTD8 KIAA1217 KIF12 KLF6 KLHDC10 KLHL13 LDLR LGR4 LIMCH1 LINGO1 LRBA LSAMP LUC7L3 LURAP1L MACC1 MACROD2 MACROH2A2 MAFF MAFK MAGI2 MAL MAML2 MAN1A1 MAN2C1 MAP3K13 MAP3K14 MAST4 MCAM MCL1 MECOM MFHAS1 MICU2 MITF MKI67 MNS1 MOXD1 MPPED2 MSR1 MUC6 MYADM MYH10 MYH9 MYO1E NALF1 NASP NAV2 NCALD NECTIN2 NEDD4L NFIB NHS NKAIN3 NLK NOP56 NR3C2 NR4A1 NRG3 NRP1 NSUN6 NUCLEOLIN NXN OXR1 PAPPA2 PAPSS2 PAQR5 PBX1 PCF11 PCNX4 PDE7B PDE8A PKHD1 PLCB1 PLCL1 PLEKHA5 PLPP1 PLPPR1 PNN POMT1 PPARG PPARGC1A PPFIA2 PPFIBP1 PPM1B PPP1R10 PPP1R15A PRC1 PRDM16 PRKCG PRKCQ PTGER3 PTGR1 PTH2R PTPN13 PTPRO PTPRS QKI RALYL RASGEF1B RBBP6 RBM25 RBM39 RBMS1 RBMS2 RELB RET RFC3 RFX1 ROBO2 RPS4Y1 RRBP1 RSL1D1 SAMD4A SCAMP1 SDCBP SDK1 SERPINE1 SFPQ SH3RF1 SHROOM1 SIM1 SIM2 SINHCAF SKI SLC12A1 SLC14A2 SLC16A12 SLC25A25 SLC26A3 SLC4A4 SMC4 SNTB1 SNTB2 SNTG1 SNX29 SOX6 SPHKAP SRGAP1 SRRM2 SRRT SRSF2 SSBP2 STAT3 STK32A STXBP4 SYN2 TBC1D9 TCF4 TFCP2L1 THRB THSD4 TJP1 TMCC1 TMEM259 TMEM52B TMTC2 TNFRSF12A TNS3 TOP2A TOP6BL TOX2 TOX3 TPM1 TPM4 TRA2B TRHDE TRIB1 TRPM3 UBALD1 UGT8 UNC13C UNC5D USP9Y UTRN UTY VCL VEPH1 YBX3 ZBTB20 ZFAND3 ZFAND5 ZHX3 ZNF148 ZNF704 ZSWIM4

Column: mmc2.xlsx-Table_S11-Unnamed_6
Caption: incorporated all stages of RC development to active filtering nephrons (Figures 2A and S1, **Table S1**)  Tables S1–S15
Genes (198): ACTN4 ADAMTS19 AFDN AHI1 ANKRD11 ANXA11 ANXA3 APBB2 ARGLU1 ARHGEF10 ARHGEF38 ATF3 BCAT1 BCL6 BICC1 BRD8 CACNA2D3 CAMK4 CCN1 CCN2 CCND2 CCNL1 CCNL2 CDH1 CDH12 CEMIP2 CFI CHD3 CLDN4 CLIP4 CLPSL1 CNKSR3 CNN2 CNTN4 CNTN6 COL26A1 COTL1 CREB5 CSMD1 CSRP1 DACH2 DDX17 DDX3Y DDX5 DNAJC10 DOC2B DOCK1 DOK5 DPY19L2 EGR1 ELF3 EPOR EPPK1 EZR FAM111A FAM221A FBLIM1 FLNA FOS FOSB FOSL1 FOSL2 FOXN3 FREM2 FUS GALNT13 GATA3 GPRC5A GRHL2 HDAC4 HELLS HNRNPH1 HYDIN ID4 IDI1 IFRD1 INPP4B IQCN ITGB8 ITPKC IVNS1ABP JUN JUND KALRN KANK4 KCNG1 KCTD12 KCTD8 KIF9 KLF6 KRT17 L1CAM L1TD1 LAG3 LDLR LINGO1 LINGO2 LUC7L3 MACC1 MAFF MAFK MAP3K14 MCAM MCL1 MCU MLEC MOXD1 MROH6 MUC6 MYEOV MYH10 MYH9 MYO1D MYO1E MYO3B MYO6 NAALADL2 NAV2 NBEAL2 NCALD NEBL NR4A3 NUP88 PABPC1L PCDH7 PGAP2 PIK3C2G PIM3 PLS1 PNN POLG2 PPFIBP1 PPL PPM1H PPP1R12C PRDM16 PRKCA PTPRJ PXN RAB11FIP2 RASGEF1B RBBP6 RBFOX3 RBM39 RBMS2 RET RFX1 RGL3 ROBO3 RPL12 RYR2 SAMD4A SDK1 SEMA3D SKI SLC14A2 SLC20A2 SLC25A25 SLC26A3 SLC8A1 SLFN11 SLIT2 SNTB2 SPIRE2 SRSF2 STAT3 STOX2 SYN2 SYNE1 TACC2 TBC1D9 TBX2 TCF4 TDRP TJP1 TLE2 TMEM108 TNFRSF12A TOX2 TRIB1 TRIB2 TRPV6 TSPAN5 TUFT1 UBALD1 USP11 USP53 USP9Y UTY VAV2 VCL WFDC2 WLS WNT11 YBX3 ZFAND5 ZFP36 ZYX

Column: mmc2.xlsx-Table_S11-Unnamed_25
Caption: incorporated all stages of RC development to active filtering nephrons (Figures 2A and S1, **Table S1**)  Tables S1–S15
Genes (82): ANKRD30BL ARHGAP24 ARHGAP6 ATP6V0A4 ATP6V1B1 ATP8B1 CASR CCSER1 CLCN5 CLCNKA CLCNKB CLMN COBLL1 CTDSPL DEPTOR DNAAF9 EHF ELF5 ERBB4 ESRRB ESRRG FREM2 GATA3 GCGR GRAMD2B GRHL2 HMGCS2 HPGD IKZF2 IMMP2L KCNIP4 KCNJ1 KCNJ15 KCNJ16 KIAA1217 KLHL13 LIMCH1 MACROD2 MAGI2 MAL MECOM MPPED2 MSR1 MYO3B NAALADL2 NALF1 NEDD4L NR3C2 NTN4 PAPSS2 PARD3B PCED1B PDE7B PDZRN3 PKHD1 PLA2G4F PPARGC1A PRKCA PTPN13 RHBG SCNN1A SCNN1B SCNN1G SLC12A1 SLC14A2 SLC16A12 SNTG1 SOX6 SRGAP3 STK32A TAOK3 TFAP2B TFCP2L1 THRB TMEM213 TMEM52B TMPRSS4 TOP6BL TOX3 TVP23B UGT8 UNC13C

Column: mmc2.xlsx-Table_S12-Unnamed_1
Caption: incorporated all stages of RC development to active filtering nephrons (Figures 2A and S1, **Table S1**)  Tables S1–S15
Genes (2232): A3GALT2 ABAT ABCA5 ABCC10 ABCC4 ABCC9 ABHD6 ABLIM2 ABLIM3 ABR ABRAXAS2 ABTB2 ABTB3 ACACB ACADVL ACAP3 ACD ACIN1 ACKR3 ACRBP ACSF3 ACSL3 ACSS1 ACTN1 ACVR2A ADA ADAM11 ADAM19 ADAMTS1 ADAMTS15 ADAMTS17 ADAMTS9 ADARB1 ADCY2 ADCY9 ADGRA2 ADGRG2 ADGRG6 ADGRL2 ADGRV1 ADM ADM5 ADORA1 ADPRHL1 ADPRS ADTRP AFAP1 AFAP1L2 AFDN AFF3 AGAP1 AGAP3 AGO2 AGPAT3 AGPAT4 AGPS AHNAK AIF1 AIF1L AKAP12 AKAP13 AKAP6 AKAP8 AKAP8L AKAP9 AKR1C2 AKT1 ALCAM ALDH1A2 ALDH2 ALDH8A1 ALG9 ALK ALKBH7 ALMS1 ALPK3 ALS2CL AMBRA1 AMD1 AMIGO2 AMOT AMPD2 ANAPC5 ANKDD1A ANKFN1 ANKFY1 ANKLE2 ANKMY1 ANKRD10 ANKRD11 ANKRD13D ANKRD33B ANKRD36 ANKRD36B ANKRD36C ANKRD40 ANKRD6 ANKS6 ANKZF1 ANO2 ANTXR1 ANXA2 AP2A2 AP3B1 AP3D1 APBA1 APBA2 APBB2 APLP1 APOLD1 APPL2 AQR ARAF ARF6 ARFGAP1 ARFGEF1 ARGLU1 ARHGAP20 ARHGAP23 ARHGAP24 ARHGAP26 ARHGAP28 ARHGAP29 ARHGAP32 ARHGAP33 ARHGEF1 ARHGEF12 ARHGEF16 ARHGEF17 ARHGEF2 ARHGEF26 ARHGEF3 ARHGEF5 ARHGEF7 ARID2 ARID3B ARID4B ARID5B ARIH1 ARK2C ARL4C ARL6 ARL6IP5 ARMC9 ARMH1 ARMH4 ARRB2 ARRDC1 ARSJ ART5 ARVCF ASGR1 ASS1 ASTN1 ASTN2 ASXL3 ATAD2 ATAD3B ATAT1 ATMIN ATN1 ATOSA ATP10A ATP1A1 ATP6V0D2 ATP8B1 ATP8B4 ATP9A ATP9B ATRX ATXN1 ATXN7L2 AUTS2 AXDND1 AZIN2 B4GALNT3 B4GALNT4 BACH1 BACH2 BAG6 BAHCC1 BAZ2B BCAM BCAR3 BCAS3 BCL10 BCL2 BCL6 BCL9L BCLAF3 BDP1 BGN BICC1 BICDL1 BICRAL BLTP1 BLZF1 BMERB1 BMI1 BMP2 BMP4 BMP6 BMP7 BMPER BMPR1B BNC2 BNIP3L BOC BOD1L1 BPTF BRCA2 BRD4 BRI3 BRICD5 BRINP1 BRMS1 BRSK1 BTNL9 C12orf76 C14orf39 C1QTNF7 C1S C1orf159 C20orf203 C20orf96 C3orf52 C5AR1 C8orf34 C8orf58 C9orf72 CA10 CA8 CAB39 CABLES1 CACFD1 CACHD1 CACNA2D1 CACNB3 CACNG4 CACNG5 CADM1 CALCA CALN1 CAMK1D CAMK2B CAMK2N1 CAMKK2 CAMSAP1 CANX CAP2 CAPN10 CAPN2 CAPZB CARD10 CARM1 CARNS1 CARS2 CASK CAST CASZ1 CATSPER2 CATSPERG CATSPERT CAV2 CBLB CBX4 CC2D1A CCAR1 CCBE1 CCDC112 CCDC122 CCDC125 CCDC136 CCDC138 CCDC146 CCDC148 CCDC171 CCDC25 CCDC39 CCDC40 CCDC74A CCDC80 CCDC88A CCDC88B CCDC92 CCM2 CCN2 CCN6 CCND1 CCND2 CCND3 CCNJL CCNL1 CCNL2 CCNY CCS CCSER1 CCT6B CD24 CD2AP CD96 CDC14A CDC14B CDC25B CDC27 CDC42BPB CDC73 CDH10 CDH11 CDH12 CDH15 CDH18 CDH24 CDH4 CDH6 CDH7 CDK10 CDK11B CDK14 CDK17 CDK6 CDK8 CDS1 CDYL CEBPG CECR2 CELF2 CELSR1 CENPF CENPP CEP112 CEP128 CEP170 CEP290 CEP89 CERS2 CFAP107 CFAP20DC CFAP210 CFAP77 CFAP96 CFLAR CGNL1 CHCHD6 CHD1 CHD2 CHD6 CHM CHMP4B CHN1 CHN2 CHPT1 CHRM3 CHRNA1 CHRND CHRNE CHST1 CIBAR1 CITED1 CITED2 CIZ1 CKAP4 CLASP2 CLCN4 CLDN1 CLDN15 CLDN5 CLEC12A CLEC16A CLEC18B CLEC18C CLIC5 CLIP1 CLMP CLP1 CLPX CLSPN CLSTN3 CLTC CMC2 CMKLR2 CMTM7 CMTM8 CNIH3 CNKSR3 CNN2 CNOT9 CNTFR CNTN1 CNTN4 CNTN5 CNTN6 CNTNAP2 CNTNAP3B CNTRL COBLL1 COG1 COL11A1 COL18A1 COL25A1 COL26A1 COL27A1 COL2A1 COL3A1 COL4A3 COL4A4 COL5A2 COL6A1 COL6A2 COL6A3 COL6A5 COL7A1 COL9A2 COLGALT2 COMMD10 COP1 COQ9 CORO2B CORO6 COTL1 COX20 COX7A2 COX7A2L COXFA4 COXFA4L2 CPEB1 CPEB4 CPED1 CPNE7 CPNE8 CPSF1 CPT1A CPT1C CPVL CPXM1 CR1 CRACD CRAMP1 CRB2 CREB3L2 CREBBP CRIM1 CRIP2 CRIPTO CROCC CRTC1 CSDC2 CSF3R CSMD1 CSNK1E CSTF1 CTIF CTNNA2 CTNNA3 CTNNB1 CTNND1 CTSK CTTNBP2 CTTNBP2NL CUX1 CUX2 CWF19L2 CXADR CXCL13 CYP27C1 CYP2C8 CYYR1 DAAM1 DAB1 DACH1 DACH2 DAG1 DAGLB DAPK1 DAPK2 DAPL1 DBNDD1 DBNL DCAF5 DCAF6 DCAF8 DCC DCDC2 DCHS2 DCP2 DCTN1 DCTN3 DDAH2 DDHD2 DDI2 DDIT3 DDN DDX18 DDX23 DDX27 DDX3Y DDX4 DDX56 DEF8 DENND2A DENND4A DENND5B DEPTOR DGAT1 DGKZ DHCR24 DHX30 DIAPH2 DIAPH3 DIDO1 DIP2C DIS3L2 DISC1 DIXDC1 DLG1 DLG2 DLG5 DLGAP2 DLGAP4 DMAC2L DMD DNAH12 DNAH14 DNAJB1 DNAJC1 DNAJC10 DNAJC3 DNALI1 DNASE1L1 DNM1 DOC2B DOCK3 DOCK4 DOK3 DOK6 DPF3 DPH6 DPP10 DPP4 DPP6 DPP7 DPY19L1 DPY19L4 DRC11 DRC4 DRICH1 DSC2 DSCAML1 DSE DSG2 DSP DST DTL DTWD1 DTX3 DTX4 DUSP1 DUSP23 DYNC1H1 DYNC1I1 DYNC2H1 DYNC2LI1 DYNLT2 DYRK1B DZIP3 EBF1 EBF3 ECEL1 EDAR EDNRA EEF1D EFEMP1 EFEMP2 EFNA3 EFNB1 EFNB2 EFNB3 EGFLAM EHD2 EHD3 EHMT1 EHMT2 EID2 EIF2B2 EIF3M EIF4E EIF4E2 EIF4G3 ELAVL4 ELF1 ELMO3 ELOA ELOB ELOVL2 ELOVL5 EMC10 EMCN EMD EMID1 EMILIN2 EML4 ENAH ENO3 ENOX1 ENPEP ENSA EPAS1 EPB41 EPB41L4A EPB41L5 EPHA3 EPHA7 EPS8L1 EPS8L2 ERBB4 ERC2 ERCC6 ERCC8 ERICH3 ESRRG ETV1 ETV4 ETV5 EVL EWSR1 EXOC3 EXT2 EYA1 EZR F10 F2R F3 F9 FA2H FAAH FAAH2 FAM114A1 FAM161A FAM168B FAM171A2 FAM177A1 FAM184B FAM222A FAM227A FAM227B FAM50A FAM53C FAM78B FAM81A FANCA FANCI FANK1 FARP1 FARS2 FASTKD1 FAT1 FAT3 FAT4 FBLIM1 FBLN1 FBLN2 FBN2 FBRSL1 FBXL13 FBXL20 FBXL7 FBXO11 FBXO27 FBXO33 FBXW4 FCGBP FCGRT FGD1 FGD3 FGD4 FGF1 FGF10 FGF13 FGF9 FGFR2 FGFR3 FGFR4 FGFRL1 FHIP2B FHIT FHOD3 FIGN FKBP10 FKBP2 FLNB FLRT2 FMN1 FMN2 FMO1 FNBP1 FNDC3A FNDC3B FOSB FOXC1 FOXC2 FOXJ2 FOXJ3 FOXN3 FOXO3 FOXO4 FOXP2 FRA10AC1 FRAS1 FREM1 FREM2 FRMD1 FRMD3 FRMD4A FRMD4B FRS2 FRY FSTL5 FTCD FTSJ3 FUCA2 FUS FUT8 FUZ FXR1 FYB1 FYB2 FYN GABBR1 GABBR2 GABRA2 GABRG3 GADD45A GADL1 GAK GAL3ST4 GALNS GALNT10 GALNT14 GALNT17 GALNT18 GALNT2 GARRE1 GAS1 GAS6 GATAD2A GCC2 GCN1 GCNT1 GDI1 GDNF GEMIN6 GEMIN8 GFPT2 GFRA1 GHR GHRL GIPC1 GJA3 GJC1 GKAP1 GLB1 GLCCI1 GLCE GLI2 GLS GLT1D1 GMDS GNA13 GNAO1 GNAQ GNB1 GNG7 GOLGA4 GOLGA6L10 GOLGA6L9 GOLGA8A GOLGB1 GOLIM4 GOLM1 GOLM2 GPA33 GPAT3 GPC1 GPC3 GPC5 GPC6 GPHN GPI GPR137B GPR55 GPR85 GPS1 GRAMD1B GRB10 GRB14 GREB1L GRID1 GRID2 GRIK1 GRIK2 GRIK3 GRIK4 GRIK5 GRIN2A GRIN2B GRIPAP1 GRK5 GRM7 GSAP GSN GSTA4 GSTT2B GTF2IRD1 GTF2IRD2B GTPBP2 GUCY1A1 GUCY1B1 GULP1 GYPC H2AC6 H2AX H2BC3 H4C5 HABP2 HDAC4 HDHD2 HECW1 HEPH HERC1 HERC2 HES1 HES4 HEXD HEY1 HEYL HIC2 HID1 HIP1 HIP1R HIVEP3 HK2 HKDC1 HLA-A HLA-DMB HMCN1 HMGA2 HMGCS1 HMGN3 HNF1B HNMT HNRNPH3 HNRNPM HNRNPR HNRNPU HOOK3 HOXA1 HOXA3 HOXB3 HOXC4 HOXD10 HOXD11 HOXD3 HOXD9 HP1BP3 HPS5 HPS6 HPSE2 HRC HS3ST3B1 HS3ST5 HS6ST1 HSCB HSD17B4 HSP90AA1 HSP90B1 HSPA12A HSPA1A HSPA1B HSPA5 HSPA8 HSPB1 HSPD1 HSPH1 HTRA1 HUNK HYDIN ID1 ID3 ID4 IDH3A IFI6 IFT172 IFT81 IFT88 IGDCC3 IGF2BP2 IGF2BP3 IGFBP2 IGFBP4 IGFBP7 IGSF3 IGSF9B IK IKZF2 IL10RB IL17RD IL18 IL1R1 IL1RAP IL26 ILDR2 ILF3 ILK IMPDH1 INF2 INPP4A INPP5A INPP5F INPPL1 INSYN1 INTS12 INTS6 INTS7 INTU IP6K2 IP6K3 IQCJ-SCHIP1 IQCN IQGAP2 IQSEC2 IRAK1BP1 IRX6 ISG15 IST1 ITGA1 ITGA3 ITGA6 ITGA7 ITGA8 ITGAV ITGB1BP1 ITGB8 ITIH5 ITM2B ITM2C ITPR1 ITPR2 ITSN1 IZUMO4 JADE1 JAG1 JAG2 JAK2 JAKMIP2 JARID2 JAZF1 JDP2 JHY JMJD1C JUN JUP KALRN KANK1 KANK2 KAT6B KCNB2 KCNC3 KCND3 KCNG3 KCNH8 KCNIP1 KCNIP4 KCNK12 KCNQ1 KCP KCTD15 KCTD16 KDM4A KDM4B KDM5A KDM5B KDM5D KDM6B KIAA0232 KIAA0753 KIAA0825 KIAA1217 KIAA2013 KIF12 KIF14 KIF19 KIF1A KIF1B KIF26B KIF2A KIF3C KIF5B KIF9 KIN KIRREL1 KIRREL2 KIRREL3 KIZ KLF10 KLF12 KLHL13 KLHL14 KLHL24 KLHL26 KLHL29 KLHL4 KLHL42 KLHL5 KLK6 KMO KMT2A KMT2C KMT5C KPNA1 KPNA4 KRCC1 KRTCAP3 KYAT1 L3MBTL4 LACTB2 LAMA4 LAMA5 LAMB1 LAMC3 LANCL1 LAPTM4B LATS2 LCMT1 LCN12 LCT LEPR LGALS8 LGR4 LHX1 LIMA1 LIMD2 LIMS2 LINGO1 LINGO2 LIPG LMBR1L LMNA LMO7 LMOD1 LMTK1 LMX1B LONRF1 LOX LOXL1 LPAR2 LPCAT1 LPCAT3 LPCAT4 LPL LPP LRATD1 LRCH3 LRFN5 LRP1 LRP2 LRP5 LRP6 LRRC2 LRRC23 LRRC49 LRRC7 LRRFIP1 LRRIQ1 LRRK1 LRRTM1 LRRTM3 LTBP1 LTBP3 LUC7L LUC7L3 LURAP1L LYAR LYPD6B LYRM4 LYSMD4 LYST LZTR1 LZTS1 LZTS2 MACROH2A2 MAEA MAFB MAFK MAGI1 MAGI2 MAMDC2 MAMDC4 MAML2 MAML3 MAN1A1 MAN1A2 MAN2C1 MAP1B MAP2 MAP2K2 MAP2K7 MAP3K5 MAP4 MAP4K4 MAP6 MAPK10 MAPK12 MAPK8 MAPRE2 MAPT MARCHF3 MAST2 MAST4 MAT2B MATCAP1 MB21D2 MBD2 MBNL2 MBNL3 MCC MCCC2 MCEE MCF2L MCF2L2 MCM7 MCUB MDFI MDFIC MDK MECOM MED12L MED13L MED21 MEGF9 MEIS1 MEIS2 MEIS3 MEOX1 MET METTL15 METTL21A MFGE8 MFSD6 MGAM MGAT4C MGAT5 MICAL1 MICU2 MINAR2 MIPOL1 MLF1 MLLT3 MLLT6 MME MMP23B MMP26 MMRN1 MOB3A MOGS MORC4 MPDU1 MPDZ MPP3 MRGPRF MROH1 MRPL20 MRPS16 MRPS34 MRRF MSH2 MSH3 MSH6 MSI2 MSMO1 MTA3 MTARC1 MTERF4 MTHFR MTX2 MVB12B MVP MXI1 MXRA8 MYADM MYG1 MYH9 MYL12B MYL6 MYL9 MYLK MYNN MYO10 MYO15A MYO15B MYO1D MYO1E MYO5A MYO9B MYOF MYT1L NAA35 NACC2 NALCN NALF1 NAPEPLD NAT9 NAV1 NBAS NBEA NBL1 NBPF14 NBPF9 NCALD NCAM1 NCKAP1 NCKAP5 NCOR2 NDNF NDRG1 NDRG2 NDST3 NDST4 NDUFAF7 NDUFB4 NEBL NECAB1 NEDD4L NEDD9 NEGR1 NEIL1 NELL1 NEO1 NES NEXMIF NFASC NFAT5 NFATC2 NFE2L3 NHERF2 NHS NHSL2 NICOL1 NID1 NINL NIPBL NIPSNAP1 NIPSNAP2 NISCH NKAIN2 NKAIN3 NKTR NLGN1 NLGN2 NLGN4Y NLK NMRK1 NNAT NOL3 NOS1AP NOTCH2 NOTCH3 NOVA1 NOX4 NPAS2 NPAS3 NPHS1 NPHS2 NPNT NPR1 NPRL2 NPTX2 NQO2 NR2C2 NR2F1 NR2F2 NR3C1 NR4A1 NREP NRG1 NRG3 NRG4 NRIP1 NRIP2 NRP1 NRXN1 NRXN3 NSUN6 NTN4 NTNG1 NTRK2 NUB1 NUBPL NUCB2 NUP42 NUP54 NWD1 NXPH2 NYNRIN OBSCN OCA2 ODAD4 OFD1 OGA OLFM3 OLFML2A ORMDL1 ORMDL2 OSBPL10 OSBPL6 OSBPL8 P2RX2 P3H2 P3H4 P4HA3 PABPC1L PABPN1 PACRG PACS1 PACS2 PAG1 PAIP2 PAK1 PAK3 PALD1 PALLD PALS1 PAM PAMR1 PANO1 PAPOLA PAPPA PAQR7 PARD3 PARD3B PARD6B PARD6G PARM1 PARVA PARVB PAX8 PAXBP1 PBXIP1 PCBP4 PCDH15 PCDH18 PCDH7 PCDH9 PCDHB4 PCED1B PCF11 PCM1 PDCD4 PDCL PDE1A PDE3A PDE4B PDE4D PDE4DIP PDE5A PDE6B PDE7A PDE8A PDGFC PDGFRB PDIA3 PDLIM5 PDZD2 PDZD7 PDZRN4 PEAR1 PELI2 PER1 PEX14 PFKFB3 PFKFB4 PHACTR1 PHACTR4 PHC2 PHETA1 PHF11 PHF14 PHF19 PHF2 PHF20L1 PHF21B PHF7 PHLDB1 PHLDB2 PHYHIP PIBF1 PIEZO1 PIGC PIGP PIGZ PINK1 PIP5K1B PIP5K1C PITPNA PITPNC1 PITPNM3 PJA2 PKD1 PKN2 PKP4 PLA2R1 PLAC1 PLAT PLCE1 PLCG1 PLCG2 PLCH1 PLCL1 PLCL2 PLD1 PLEC PLEKHA2 PLEKHA4 PLEKHA5 PLEKHG1 PLEKHG3 PLEKHG4B PLEKHG5 PLEKHH2 PLK1 PLOD2 PLPP1 PLPP3 PLS3 PLTP PLXNA2 PLXND1 PM20D2 PNISR PNKP PNPLA2 PODXL POGK POGLUT1 POLA2 POLQ POLR2A POLR2E POMGNT1 POMT1 PPCDC PPFIA2 PPFIA4 PPFIBP1 PPIL3 PPM1B PPM1H PPME1 PPP1CA PPP1R21 PPP1R9A PPP2CB PPP2R2B PPP2R3A PPP2R5C PPP3CA PRDX6 PRELID2 PREX2 PRICKLE2 PRKAR1B PRKAR2A PRKCB PRKCE PRKCG PRKCI PRKCSH PRKCZ PRKD1 PRKN PRODH2 PROM2 PROS1 PRR16 PRR36 PRRC2B PRSS50 PRTFDC1 PRTG PRUNE2 PRX PRXL2A PSAP PSD3 PSEN1 PSEN2 PSG8 PSKH1 PSMD11 PSME3IP1 PSPC1 PTBP3 PTGER4 PTGR1 PTH1R PTOV1 PTPN1 PTPN14 PTPN6 PTPRC PTPRD PTPRG PTPRJ PTPRM PTPRO PTPRQ PTPRS PTPRU PTRH1 PTTG1IP PVALEF PWWP2A PYGB PYGM PYROXD2 QTMAN RAB11FIP1 RAB11FIP3 RAB15 RAB27A RAB28 RAB33A RAB40C RABEP2 RABGAP1L RAD18 RAD23B RADIL RAI14 RALGDS RALYL RANGAP1 RAP1GAP RAPGEF3 RAPGEF5 RAPGEFL1 RAPH1 RARA RASA3 RASD2 RASGEF1B RASIP1 RASSF4 RASSF6 RASSF7 RASSF8 RBBP6 RBCK1 RBFOX1 RBM17 RBM23 RBM25 RBM47 RBM5 RBMS1 RBMS3 RBMX RBPMS RCAN1 RCAN2 RCHY1 RCL1 RCOR1 REC114 REC8 RECK REEP2 RELB RELN RERE RERG RESF1 RETREG1 REV3L RFFL RFTN1 RFTN2 RFX7 RGL1 RGMA RGS12 RGS17 RGS7 RHBDD1 RHEX RHOB RHOBTB3 RHOC RHOU RHOV RHPN1 RIC8B RICTOR RIMKLB RIN2 RING1 RIPOR1 RNF103-CHMP3 RNF11 RNF130 RNF144B RNF145 RNF157 RNF2 RNF217 RNF38 RNF6 ROBO2 ROCK2 ROGDI ROR1 ROR2 RPL10 RPL13 RPL23A RPS18 RPS23 RPS28 RPS4Y1 RPS6KA5 RPS6KA6 RPS6KC1 RRP12 RSF1 RSPO1 RSPO3 RTF1 RTL5 RTL8A RUSC2 RYR2 RYR3 S100A16 S100A6 SACK1E SACS SALL1 SAMD11 SAMD14 SANBR SAT2 SBF1 SBF2 SBK1 SCAMP1 SCAMP5 SCAND1 SCAPER SCD SCG5 SCN5A SCN7A SCN8A SCUBE1 SCYL2 SDC2 SDK2 SEC13 SEC14L4 SEC14L6 SEC16A SEC22A SEC61B SECISBP2 SEMA3A SEMA3B SEMA3C SEMA3F SEMA3G SEMA4B SEMA4D SEMA5A SEMA5B SEMA6B SEMA6C SENP5 SENP7 SEPSECS SEPTIN11 SEPTIN3 SEPTIN6 SEPTIN9 SERINC5 SERP1 SERPINI2 SESTD1 SETBP1 SETD5 SETD7 SFMBT2 SFPQ SFT2D1 SFXN2 SGCZ SGIP1 SGK1 SGMS1 SGPP2 SGSM2 SH2D4A SH3BGRL SH3BP1 SH3GL1 SH3GLB2 SH3KBP1 SH3PXD2A SH3PXD2B SH3RF1 SH3RF2 SH3RF3 SHC2 SHC4 SHISA3 SHISA5 SHISA6 SHISA9 SHISAL1 SHOC2 SHROOM2 SHROOM3 SHTN1 SIDT2 SIL1 SIN3B SIPA1L3 SIRAL2 SIRPA SIX5 SKI SLAIN1 SLBP SLC12A6 SLC12A7 SLC15A1 SLC16A10 SLC20A2 SLC22A17 SLC24A3 SLC25A21 SLC25A29 SLC26A11 SLC26A3 SLC27A1 SLC27A4 SLC29A1 SLC2A13 SLC2A4RG SLC35D4 SLC35F4 SLC36A1 SLC37A1 SLC37A4 SLC38A1 SLC39A10 SLC39A11 SLC40A1 SLC41A2 SLC44A5 SLC47A1 SLC48A1 SLC4A3 SLC4A7 SLC52A2 SLC60A1 SLC66A1 SLC8A1 SLC9A2 SLC9C1 SLF1 SLFN12L SLIT2 SLIT3 SLTM SMAD3 SMAD6 SMARCA1 SMARCA4 SMARCA5 SMARCB1 SMC2 SMC4 SMC6 SMDT1 SMG6 SMIM1 SMIM13 SMIM14 SMIM24 SMYD2 SNAPC3 SNAPC4 SNCA SNED1 SNPH SNRNP70 SNTG1 SNTG2 SNX25 SOBP SON SORBS1 SORBS2 SORCS1 SORL1 SOST SOX4 SP3 SPAG17 SPAG7 SPARC SPATA22 SPATA6 SPATS2 SPATS2L SPC24 SPEG SPESP1 SPG7 SPIDR SPINK1 SPINK5 SPIRE2 SPOCK2 SPOPL SPPL2B SPTAN1 SPTBN2 SPTLC2 SREBF1 SRGAP1 SRGAP2 SRGAP2C SRGAP3 SS18L1 SSBP2 SSBP3 SSH1 SSH2 ST3GAL1 ST3GAL6 ST6GALNAC2 ST6GALNAC3 ST8SIA2 ST8SIA4 ST8SIA5 STAC STAC2 STAG1 STARD9 STAT1 STAT3 STAT4 STAT5B STAU1 STK32A STK33 STK36 STON1-GTF2A1L STON2 STOX1 STOX2 STRA6 STT3B STX7 STXBP1 STXBP5 SUB1 SULF1 SULF2 SULT4A1 SUMF1 SUSD4 SYDE2 SYMPK SYNCRIP SYNDIG1 SYNE1 SYNE2 SYNE3 SYNE4 SYNGAP1 SYNGR2 SYNJ2 SYNPO SYNPO2 SYPL2 SYT1 SYT9 SYTL1 SYTL4 TACO1 TAGLN TAGLN2 TANC2 TAOK1 TAOK2 TAPBP TAPBPL TBC1D16 TBC1D32 TBC1D8 TBL1X TBL1XR1 TBPL1 TBX2 TBXAS1 TC2N TCERG1 TCF12 TCF21 TCF25 TCF3 TCF4 TCF7L2 TCIM TDO2 TDRD5 TECPR1 TECTA TENM2 TENM3 TENM4 TENT2 TET1 TET3 TEX15 TEX9 TFDP2 TGFA TGFBR3 TGIF1 THAP6 THAP7 THBS1 THRAP3 THRB THSD4 THSD7A TIAM1 TIMP2 TIMP3 TJP1 TMCC2 TMEM100 TMEM106A TMEM106B TMEM108 TMEM115 TMEM129 TMEM131 TMEM132B TMEM132C TMEM132D TMEM150C TMEM170B TMEM178A TMEM178B TMEM179B TMEM192 TMEM260 TMEM266 TMEM44 TMEM45A TMEM59L TMEM63A TMEM64 TMOD3 TMPRSS2 TMSB15B TMSB4X TMTC1 TMTC2 TNFAIP2 TNFRSF19 TNFRSF25 TNK2 TNKS TNNC2 TNNI1 TNNI2 TNNT2 TNNT3 TNRC18 TNRC6B TNS2 TNS3 TOGARAM1 TOP2A TOP3B TOR1AIP1 TOX3 TP53INP2 TPM1 TPM4 TPPP3 TPST1 TPTE2 TRA2A TRABD2B TRAK1 TRAM2 TRDN TRHDE TRIB2 TRIL TRIM11 TRIM17 TRIM46 TRIM54 TRIM72 TRIO TRIP11 TRIP12 TRIP6 TRMT1 TRMT2A TRO TRPM3 TRPV1 TSC1 TSC2 TSC22D3 TSEN15 TSGA10 TSHR TSLIG3A TSNARE1 TSPAN2 TSPAN32 TSPAN33 TSPOAP1 TSR2 TTC28 TTC29 TTC3 TTC9C TTLL1 TTLL7 TTYH3 TUBA1B TULP4 TUT4 TVP23A TWF1 TXN TXNIP TXNRD2 TYRO3 U2SURP UACA UBALD1 UBB UBE2D2 UBE2E1 UBE2E2 UBE2E3 UBE2H UBE2I UBIAD1 UBTD1 UBTD2 UBTF UCHL1 UFD1 UGT2B7 ULK1 UNC5B UNC5C UNC5D UNC80 UNCX UPP2 USF2 USH1C USP15 USP16 USP2 USP22 USP24 USP43 USP6 USP9Y UST UTP25 UTS2B UTY VASH2 VASN VAV2 VAV3 VCAN VCL VCX3B VDR VEGFA VEGFD VEPH1 VIM VPS16 VPS37A VPS39 VPS4B VPS50 VSTM2B VSTM4 VSTM5 VTI1A VWA1 VWA5A WASF2 WASF3 WASL WBP4 WDR17 WDR19 WDR45 WDR49 WDR54 WDR86 WFDC10B WFDC9 WHRN WIPF3 WNK2 WNT2B WNT4 WNT5A WNT5B WSB1 WT1 WWC2 WWOX WWP1 WWP2 XKR4 XKR6 XRN1 XRN2 YBEY YBX3 YEATS2 YPEL1 YPEL2 YTHDC1 ZBED11 ZBTB10 ZBTB14 ZBTB4 ZBTB46 ZBTB5 ZBTB7C ZC3H12B ZC3H13 ZC3H18 ZC3H7A ZC4H2 ZCCHC14 ZCCHC24 ZEB1 ZEB2 ZFAND2A ZFHX2 ZFP36L1 ZFP36L2 ZFP90 ZFX ZMAT4 ZMAT5 ZMIZ1 ZMYM2 ZMYND11 ZNF117 ZNF154 ZNF185 ZNF19 ZNF232 ZNF254 ZNF277 ZNF292 ZNF316 ZNF322 ZNF350 ZNF362 ZNF365 ZNF385D ZNF408 ZNF423 ZNF451 ZNF454 ZNF467 ZNF484 ZNF516 ZNF521 ZNF536 ZNF552 ZNF587 ZNF608 ZNF609 ZNF618 ZNF629 ZNF644 ZNF646 ZNF658 ZNF688 ZNF692 ZNF708 ZNF75D ZNF780B ZNF783 ZNF785 ZNF793 ZNF827 ZNF91 ZNHIT1 ZNRF1 ZNRF3 ZRANB1 ZSCAN18 ZSCAN31 ZSCAN5A ZSWIM4 ZSWIM6 ZWINT
